Paper: PMC13639065
Source: Rummagene, which extracts columns of genes from supplementary tables. Genes are given as human symbols even where the study used another organism, and not in the table's order.

Column: v1.xml-Table_3-Gene_name
Genes (47): ADARB2, ADGRB3, BAALC, BAIAP2, CACNA2D3, CBFA2T3, CECR2, COL11A2, CSMD1, CTBP1, CTNNA2, CXCR4, DLG2, DLGAP2, EFNA5, ELMO1, EPS8, GAB2, GAD2, GALNT9, GNB3, GNGT2, GRID2IP, HECTD4, ITPR1, KCNAB2, KCNT1, KRAS, MCF2L2, MGAT5B, MORN1, NFASC, OTOF, PKD1, PLCH2, PLD1, PRKAR1B, PRKCZ, PSD3, PTPRN2, RTN4RL1, SHANK2, STK32C, TP73, WRN, YWHAZ, ZFYVE28
